Gene lists read by software from the paper's tables and supplementary files (Rummagene). Names were converted to human gene symbols, whatever the organism studied; row order is not kept.

Genes (6): HSPA8 MPO PGK1 PPIA TRIM28 TUBB2A
Column: mmc2.xlsx-Table_S3-Unnamed_0
Caption: is cropped, full western blot available in Figure S5. See also Figure S5 and **Tables S3**  Table S3. Significantly enriched proteins by probe 4 compared to DMSO, full dataset in Table S8, related to Figure 6

Genes (129): ACACA ACLY ACTB ACTN4 AHCY ALDOA ALDOC ANXA6 ATP5F1A CALR CAT CCT2 CCT4 CCT6A CCT8 CFL1 CLIC1 CORO1A DDX17 EEF1D EEF1G EEF2 ENO1 FASN FLNA FSCN1 FUBP1 GAPDH GSTP1 H1-2 H1-4 H4C1 HMGB2 HMGCS1 HNRNPA1 HNRNPA2B1 HNRNPA3 HNRNPK HNRNPU HSP90AA1 HSP90AB1 HSP90B1 HSPA5 HSPA8 HSPA9 HSPD1 ILF2 ILF3 IMPDH2 KHSRP KPNB1 LCP1 LDHA LDHB LGALS1 LRPPRC MCCC1 MCM5 MCM7 MDH2 MPO MYH9 MYL6 NUCLEOLIN P4HB PA2G4 PAICS PARK7 PCBP1 PCNA PDIA3 PFN1 PGK1 PHB1 PHGDH PKM PPIA PPIB PRG2 PRKDC PTPN6 RAC1 RACK1 RAN RCC2 RNH1 RPL11 RPL12 RPL13 RPL18 RPL18A RPL19 RPL27A RPL29 RPL32 RPL36 RPL4 RPL6 RPL7 RPL7A RPL8 RPS15A RPS2 RPS20 RPS25 RPS3A RPS6 RPS8 RPS9 SF3B2 SHMT2 STIP1 SYNCRIP TALDO1 TARS1 TCP1 TKT TLN1 TMX1 TPI1 TRIM28 TUBA1B TXNDC5 UBA1 UQCRC1 VAPA VCP VDAC2 VPS35
Column: mmc3.xlsx-OXS008450-DMSO-Unnamed_6
Caption: blot available in Figure S5. See also Figure S5 and Tables S3, S4–S7, and **S8**  Table S8. Full dataset of significantly enriched proteins, related to Figure 6

Genes (293): ACACA ACAT1 ACAT2 ACLY ACTB ACTN4 ACTR2 ACTR3 AHCY AHNAK ALDOA ALDOC ANP32A ANXA6 APEX1 ARPC1B ATIC ATL3 ATP13A1 ATP1A1 ATP2A2 ATP2A3 ATP5F1A ATP5F1B ATP5PB ATXN10 BSG BZW2 CALR CAND1 CANX CAP1 CAPZB CAT CCT2 CCT3 CCT4 CCT6A CCT7 CCT8 CDC37 CFL1 CLCC1 CLIC1 CLTC CORO1A CPT1A CSE1L CTSD CYP51A1 DAD1 DCTPP1 DDX17 DHCR24 DHX9 DUT DYNC1H1 EEF1D EEF1G EEF2 EIF4A1 EIF4G1 ELMO1 ENO1 EPHX1 ERMP1 ESD ESYT1 EWSR1 FABP5 FASN FAU FDFT1 FDPS FERMT3 FKBP1A FKBP4 FLNA FSCN1 FUBP1 FUS GANAB GAPDH GART GCN1 GDI2 GNAI2 GPI GSTP1 GTF2I H1-2 H1-4 H4C1 HADHA HADHB HK2 HMGB2 HMGCS1 HMOX2 HNRNPA1 HNRNPA2B1 HNRNPA3 HNRNPAB HNRNPD HNRNPF HNRNPH1 HNRNPK HNRNPL HNRNPM HNRNPU HSD17B10 HSP90AA1 HSP90AB1 HSP90B1 HSPA4 HSPA5 HSPA8 HSPA9 HSPD1 HSPH1 IARS2 IDH1 IDH2 ILF3 IMMT IMPDH2 IPO4 IPO5 IQGAP1 ITGB2 KHSRP KPNB1 LAP3 LBR LCP1 LDHA LDHB LGALS1 LMAN2 LRPPRC LRRC59 LSP1 LSS MCCC1 MCCC2 MCM4 MCM5 MCM6 MCM7 MDH1 MDH2 MPO MTCH2 MTHFD1 MYADM MYL6 NNT NPM1 NUCLEOLIN OCIAD1 P4HB PA2G4 PABPC1 PAICS PARK7 PCBP1 PCBP2 PCNA PDCD6IP PDIA3 PDIA4 PDIA6 PDS5A PEBP1 PEX16 PFN1 PGD PGK1 PGLS PGM2 PGRMC2 PHB1 PHGDH PKM PLIN3 PNP PPIA PPIB PPIH PRDX1 PRDX6 PRG2 PRKDC PSAT1 PSMD1 PTBP1 PTPN6 RAB7A RAC1 RACK1 RAN RBBP7 RCC2 RER1 RHOG RNH1 RPL11 RPL12 RPL13 RPL18 RPL18A RPL19 RPL27A RPL29 RPL32 RPL36 RPL4 RPL6 RPL7 RPL7A RPL8 RPLP1 RPN1 RPS12 RPS15A RPS2 RPS20 RPS25 RPS3 RPS3A RPS5 RPS6 RPS8 RPS9 RPSA RTN3 RTN4 RUVBL2 SCCPDH SF3B3 SHMT2 SLC16A1 SLC25A3 SLC29A1 SLC2A1 SLC3A2 SND1 SPTAN1 SRPRB SSB STIP1 STT3A SYNCRIP TAGLN2 TALDO1 TCP1 TFRC TKT TLN1 TM9SF3 TMED3 TMPO TMX1 TOMM22 TOMM40 TPI1 TRAM1 TRAP1 TRIM28 TSN TUBA1B TXNDC5 UBA1 UCHL3 UGP2 UNC93B1 UQCRC1 USO1 VAPA VARS1 VAT1 VCL VCP VDAC1 VDAC2 VDAC3 VPS35 YARS1 YWHAB YWHAE YWHAG YWHAQ YWHAZ
Column: mmc3.xlsx-OXS008450-OXS008255_1_uM-Gene_names
Caption: blot available in Figure S5. See also Figure S5 and Tables S3, S4–S7, and **S8**  Table S8. Full dataset of significantly enriched proteins, related to Figure 6

Genes (292): ACACA ACAT1 ACAT2 ACLY ACTB ACTN4 ACTR2 ACTR3 AHCY AHNAK AIMP1 ALDOA ALDOC ANP32A ANPEP ANXA6 APEX1 ARPC1B ATIC ATL3 ATP13A1 ATP1A1 ATP2A2 ATP2A3 ATP5F1A ATP5F1B ATXN10 BSG BZW2 CALR CAND1 CANX CAP1 CAPZB CAT CCT2 CCT3 CCT4 CCT6A CCT7 CCT8 CDC37 CFL1 CLIC1 CLTC CORO1A CPT1A CSE1L CTSD CYP51A1 DAD1 DCTPP1 DDX17 DHCR24 DHX9 DUT DYNC1H1 ECH1 EEF1D EEF1G EEF2 EIF4A1 EIF4G1 ELMO1 ENO1 EPHX1 EPX ERMP1 ESD ESYT1 EWSR1 FABP5 FASN FDFT1 FDPS FERMT3 FKBP1A FKBP4 FLNA FSCN1 FUBP1 FUS GANAB GAPDH GART GCN1 GDI2 GNAI2 GPI GSTP1 GTF2I H1-2 H1-4 H4C1 HADHA HK2 HMGB2 HMGCS1 HMOX2 HNRNPA1 HNRNPA2B1 HNRNPA3 HNRNPAB HNRNPD HNRNPF HNRNPH1 HNRNPK HNRNPL HNRNPM HNRNPU HSD17B10 HSP90AA1 HSP90AB1 HSP90B1 HSPA4 HSPA5 HSPA8 HSPA9 HSPD1 HSPH1 IDH1 IDH2 ILF2 ILF3 IMMT IMPDH2 IPO4 IPO5 IQGAP1 ITGB2 KHSRP KPNB1 LAP3 LBR LCP1 LDHA LDHB LGALS1 LRPPRC LRRC59 LSP1 LSS MCCC1 MCCC2 MCM4 MCM5 MCM6 MCM7 MDH1 MDH2 MPO MTCH2 MTHFD1 MYADM MYH9 MYL6 NNT NPM1 NUCLEOLIN NUP210 OCIAD1 P4HB PA2G4 PABPC1 PAICS PARK7 PCBP1 PCBP2 PCNA PDCD6IP PDIA3 PDIA4 PDIA6 PDS5A PFN1 PGD PGK1 PGLS PGM2 PGRMC2 PHB1 PHGDH PKM PLIN3 PNP PPIA PPIB PPIH PPP2R1A PRDX1 PRDX6 PRG2 PRKDC PSAT1 PSMA5 PSMB1 PTBP1 PTPN6 RAB7A RAC1 RACK1 RAN RBBP7 RCC2 RNH1 RPL11 RPL12 RPL13 RPL18 RPL18A RPL19 RPL27A RPL29 RPL32 RPL36 RPL4 RPL6 RPL7 RPL7A RPL8 RPLP1 RPN1 RPS12 RPS15A RPS2 RPS20 RPS25 RPS3 RPS3A RPS5 RPS6 RPS8 RPS9 RPSA RTN3 RTN4 RUVBL1 RUVBL2 SCCPDH SF3B3 SHMT2 SLC16A1 SLC25A3 SLC25A5 SLC2A1 SLC3A2 SND1 SPTAN1 SRPRB SSB STIP1 STT3A SYNCRIP TAGLN2 TALDO1 TARS1 TCP1 TFRC TK1 TKT TLN1 TMPO TMX1 TOMM22 TOMM40 TPI1 TRAP1 TRIM28 TSN TUBA1B TXNDC5 UBA1 UCHL3 UGP2 UNC93B1 UQCRC1 USO1 VAPA VARS1 VAT1 VCL VCP VDAC1 VDAC2 VDAC3 VPS35 YARS1 YWHAB YWHAE YWHAG YWHAQ YWHAZ
Column: mmc3.xlsx-OXS008450-OXS008255_5_uM-Gene_names
Caption: blot available in Figure S5. See also Figure S5 and Tables S3, S4–S7, and **S8**  Table S8. Full dataset of significantly enriched proteins, related to Figure 6

Genes (278): ACACA ACAT1 ACAT2 ACLY ACTB ACTN4 ACTR2 ACTR3 AHCY AHNAK ALDOA ALDOC ANP32A ANPEP ANXA6 APEX1 ARPC1B ATIC ATL3 ATP13A1 ATP1A1 ATP2A2 ATP2A3 ATP5F1A ATP5F1B ATXN10 BSG BZW2 CALR CAND1 CANX CAP1 CAPZB CAT CCT2 CCT3 CCT4 CCT6A CCT7 CCT8 CFL1 CLIC1 CLTC CORO1A CPT1A CSE1L CTSD DAD1 DCTPP1 DDX17 DUT DYNC1H1 ECH1 EEF1D EEF1G EEF2 EIF4A1 ELMO1 ENO1 ERMP1 ESD ESYT1 EWSR1 FABP5 FASN FAU FDFT1 FDPS FERMT3 FKBP1A FKBP4 FLNA FSCN1 FUBP1 FUS GANAB GAPDH GART GCN1 GNAI2 GPI GSTP1 H1-2 H1-4 H4C1 HADHA HK2 HMGB2 HMGCS1 HMOX2 HNRNPA1 HNRNPA2B1 HNRNPA3 HNRNPAB HNRNPD HNRNPF HNRNPH1 HNRNPK HNRNPL HNRNPM HNRNPU HSD17B10 HSP90AA1 HSP90AB1 HSP90B1 HSPA4 HSPA5 HSPA8 HSPA9 HSPD1 HSPH1 IARS2 IDH2 ILF2 ILF3 IMMT IMPDH2 IPO4 IPO5 IQGAP1 ITGB2 KHSRP KPNB1 LAP3 LBR LCP1 LDHA LDHB LGALS1 LRPPRC LRRC59 LSP1 LSS MCCC1 MCM4 MCM5 MCM6 MCM7 MDH1 MDH2 MPO MTCH2 MTHFD1 MYADM MYH9 MYL6 NNT NPM1 NUCLEOLIN NUP210 OCIAD1 P4HB PA2G4 PABPC1 PAICS PARK7 PCBP1 PCBP2 PCNA PDCD6IP PDIA3 PDIA4 PDIA6 PDS5A PEBP1 PEX16 PFN1 PGD PGK1 PGLS PGM2 PGRMC2 PHB1 PHGDH PKM PLIN3 PNP PPIA PPIB PPP2R1A PRDX1 PRDX6 PRG2 PRKDC PSAT1 PSMA5 PSMB1 PSMC6 PTBP1 PTPN6 RAB7A RAC1 RACK1 RAN RCC2 RER1 RNH1 RPL11 RPL12 RPL13 RPL18 RPL27A RPL29 RPL32 RPL36 RPL4 RPL6 RPL7 RPL7A RPL8 RPLP1 RPN1 RPS12 RPS15A RPS2 RPS20 RPS25 RPS3 RPS3A RPS5 RPS6 RPS8 RPS9 RPSA RTN3 RTN4 RUVBL1 RUVBL2 SCCPDH SHMT2 SLC16A1 SLC25A3 SLC25A5 SLC2A1 SLC3A2 SND1 SPTAN1 SRPRB SSB STIP1 STT3A SYNCRIP TAGLN2 TALDO1 TARS1 TCP1 TFRC TKT TLN1 TMPO TMX1 TOMM22 TOMM40 TPI1 TRAM1 TRAP1 TRIM28 TSN TUBA1B TXNDC5 UBA1 UCHL3 UNC93B1 UQCRC1 VAPA VAT1 VCL VCP VDAC1 VDAC2 VDAC3 VPS35 YARS1 YWHAB YWHAE YWHAG YWHAQ YWHAZ
Column: mmc3.xlsx-OXS008450-OXS008255_25_uM-Gene_names
Caption: blot available in Figure S5. See also Figure S5 and Tables S3, S4–S7, and **S8**  Table S8. Full dataset of significantly enriched proteins, related to Figure 6

Genes (219): ACACA ACAT1 ACLY ACTB ACTN4 ACTR2 ACTR3 AHCY AHNAK ALDOA ALDOC ANXA6 APEX1 ARPC1B ATP13A1 ATP1A1 ATP2A2 ATP5F1A ATP5F1B CALR CAND1 CANX CAP1 CAPZB CAT CCT2 CCT3 CCT4 CCT6A CCT8 CFL1 CLIC1 CLTC CORO1A CPT1A DCTPP1 DDX17 DUT EEF1D EEF1G EEF2 EIF4A1 EIF4G1 ENO1 ESYT1 FABP5 FASN FAU FDFT1 FDPS FKBP1A FKBP4 FLNA FSCN1 FUBP1 FUS GAPDH GART GNAI2 GPI GSTP1 H1-2 H1-4 H4C1 HADHA HMGB2 HMGCS1 HMOX2 HNRNPA1 HNRNPA2B1 HNRNPA3 HNRNPAB HNRNPD HNRNPH1 HNRNPK HNRNPL HNRNPM HNRNPU HSD17B10 HSP90AA1 HSP90AB1 HSP90B1 HSPA5 HSPA8 HSPA9 HSPD1 HSPH1 IDH2 ILF2 IMMT IMPDH2 IPO5 ITGB2 KHSRP KPNB1 LAP3 LBR LCP1 LDHA LDHB LGALS1 LRPPRC LRRC59 MCCC1 MCM4 MCM5 MCM6 MCM7 MDH1 MDH2 MPO MTCH2 MTHFD1 MYADM MYH9 MYL6 NNT NPM1 NUCLEOLIN NUP210 P4HB PA2G4 PABPC1 PAICS PARK7 PCBP1 PCBP2 PCNA PDCD6IP PDIA3 PDIA4 PDIA6 PFN1 PGD PGK1 PGLS PHB1 PHGDH PKM PNP PPIA PPIB PRDX1 PRDX6 PRG2 PRKDC PSAT1 PSMA5 PTPN6 RAB7A RAC1 RACK1 RAN RNH1 RPL11 RPL12 RPL13 RPL18 RPL18A RPL27A RPL29 RPL32 RPL36 RPL4 RPL6 RPL7 RPL7A RPL8 RPN1 RPS12 RPS15A RPS2 RPS20 RPS25 RPS3 RPS3A RPS5 RPS6 RPS8 RPS9 RPSA RTN3 RTN4 RUVBL1 RUVBL2 SCCPDH SHMT2 SLC25A5 SLC3A2 SND1 SRPRB SSB STIP1 STT3A SYNCRIP TAGLN2 TALDO1 TARS1 TCP1 TFRC TKT TLN1 TMX1 TOMM22 TPI1 TRIM28 TUBA1B TXNDC5 UBA1 UQCRC1 VAPA VAT1 VCP VDAC1 VDAC2 VDAC3 YWHAB YWHAG YWHAZ
Column: mmc3.xlsx-OXS008450-paclitaxel_25_uM-Gene_names
Caption: blot available in Figure S5. See also Figure S5 and Tables S3, S4–S7, and **S8**  Table S8. Full dataset of significantly enriched proteins, related to Figure 6

Paper: PMC9385704
